Source: Rummagene, which extracts columns of genes from supplementary tables. Genes are given as human symbols even where the study used another organism, and not in the table's order.

Genes (11): ANKH, ASGR1, CTC1, CTNND2, IL9, IRAK3, KCNK2, PITPNM3, RANGRF, THSD7B, UTP20
Column: srep16264-s1.xls-Tabelle2-Unnamed_8
Caption: Supplementary Table 1

Genes (6): ASGR1, CTC1, LONP2, PER1, RANGRF, WRAP53
Column: srep16264.nxml--Gene
Caption: (tD), and total response frequency (tF) across testing at each age are shown in **Table 3**  Markers significantly associated with backtest traits of total latency until the first response (tL), total duration of all responses (tD), total frequency of all responses (tF) and backtest type in pigletsRANGRFLOC100739126WRAP53ASGR1PER1liprin-alpha-1-likeCTC1LONP2C17H20orf26

Genes (12): ASGR1, CPAMD8, CTC1, FBXO39, IL19, LONP2, PDZRN3, PER1, RAD51B, RANGRF, SH2D4B, UBOX5
Column: srep16264-s6.xls-Tabelle2-Unnamed_4
Caption: Supplementary Table 6

Genes (32): ACSF2, ASGR1, CACNA1G, CPAMD8, CTC1, DCC, FBLN1, GHR, IL9, IRAK3, JAKMIP2, LRBA, MAPK10, MAPK4, ME2, MYBL2, NFAT5, NFATC2, NRG3, OSBPL3, PPP6C, RAD51B, RANGRF, SCD5, SMAD4, SYT1, TASP1, THSD7B, TMEM117, UBOX5, USH2A, VIT
Column: srep16264-s3.xls-Tabelle1-Unnamed_8
Caption: Supplementary Table 3

Genes (28): ASGR1, ATP1B2, CACNA1I, CPAMD8, CTC1, FBXO39, HCN1, IL19, KCNK2, KIAA0753, LONP2, MC3R, MYBL2, NACAD, OGDH, PDZRN3, PER1, PITPNM3, RAD51B, RANGRF, SH2D4B, SHQ1, SLC25A35, SYT1, TASP1, THSD7B, UBOX5, WRAP53
Column: srep16264-s5.xls-Tabelle1-Unnamed_1
Caption: Supplementary Table 5

Paper: PMC4633681
